Gene lists read by software from the paper's tables and supplementary files (Rummagene). Names were converted to human gene symbols, whatever the organism studied; row order is not kept.

Genes (7): SIRT4, SIRT6, SIRT1, SIRT5, SIRT3, SIRT2, SIRT7
Column: 41514_2025_Article_256.nxml-Table_1-Unnamed_0

Paper: PMC12264197
